Paper: PMC7011609
Gene lists read by software from the paper's tables and supplementary files (Rummagene). Names were converted to human gene symbols, whatever the organism studied; row order is not kept.

Column: 12872_2020_1369_MOESM1_ESM.xlsx-Sheet1-Unnamed_20
Caption: on the proband. The average sequencing depths of sample on the targeted regions were **1**  Additional file 1. Next generation sequencing results of the propand
Genes (1687): ASTN2, SMAD2, MYO5B, COX20, CNOT1, CD14, KCNJ1, MEFV, COQ4, MAP2K1, RPL15, DLL4, FBP1, BMPR2, ILK, ANKS1A, GP6, VPS13B, ITGA2, BBS1, TMEM70, HAND2, HPGD, PRG4, HEXB, BACE2, TGDS, HIBCH, LIG3, ECE1, GALNT3, HSPA1L, HNF4A, KCNC4, COX15, RBCK1, UQCRB, GCDH, AUH, KCNJ3, SH3BP2, GLUL, ALX3, PIGT, FOXL2, KCNC2, PBX3, KCNB2, ABCC9, SLC9A3, SLC2A10, MEIS2, TCF21, FANCD2, TRPV6, CFTR, SOST, KMT2B, KIF1B, SCN2B, PLCE1, FPGT-TNNI3K, BBS9, PDGFD, PDLIM3, LYRM7, PLCB1, AGT, NSD1, UGDH, KMT2D, HRG, ERBB3, FHL2, KCNC1, TSHB, IL10, ZNF236, ACTB, SLC9C1, CHRM2, FOXF1, SDHC, SLC5A1, SPINK5, SGCA, FBXL4, ATP1B1, NDUFV2, MYOCD, CACNA2D1, CASK, CMIP, TCOF1, COX6B1, FHL1, GDNF, FRAS1, NFIX, SMC3, SURF1, TRPA1, KCNK12, PHGDH, KDM1A, KCNJ4, ULK4, ARG1, FMO3, DKC1, AKAP9, WRN, PACS1, SELENON, SC5D, EBP, CORIN, ALOX12, ATP2A2, DDC, ALDH1A2, NDUFA2, ELP1, GJA9, JUN, SFTPA2, SALL4, CTNS, KCNJ13, RPGRIP1, ATP2B2, CXCL12, MYH8, NEBL, ALG1, UBE2Z, CIAPIN1, LMX1B, HSPB2, MYCN, CLCF1, NOS1AP, NKX2-1, MED12, CEP83, ERCC2, TNFRSF1B, G6PC1, DAG1, SEMA3D, ABO, NDUFS8, PDE5A, HNF1A, MEN1, UMOD, ESS2, PTGFR, CYP11B2, SCN1A, TRPC4, HACD1, GATA5, B3GLCT, CACNA2D2, GBA1, DYNC2H1, DSG4, KAT6B, SCN4A, CACNG1, CHL1, NDUFA10, SOS1, ACVR2B, SBNO1, MTFMT, FASTKD2, PCNT, GJB5, BLOC1S3, KCNN4, GFI1B, GTF2IRD1, ALDH18A1, NEB, SEMA3A, KDM6A, GSN, RAD51C, HSD11B1, GALNS, WRAP53, NOTCH3, CACNA1A, FGB, APC, CFAP53, CALR, KCNK9, MED13L, ABCA8, NLRP3, BDNF, SCNN1D, ASIC2, TIRAP, TPM1, HFE, SERPINC1, CNN2, ABCD4, OSBPL7, LZTFL1, TOP2A, VDAC2, COL5A1, VCL, LRP1, HCAR2, PTPN22, EYA4, GSTM1, KCNT1, NXN, CTNNA3, CTR9, STAMBP, SH2B3, COBLL1, KCNJ11, NDUFAF4, MYBPC3, FGFR2, KCNK15, FBLN7, PPARA, SLC9C2, ATXN3, AGXT, DSG1, KCNA3, NDUFAF5, AR, SCN9A, COA6, TP53BP2, ZFPM2, TWIST1, ZFHX4, TPM3, USP34, UBASH3B, PDX1, ASIC3, BARX1, ADK, CASQ2, ETHE1, ANXA5, LRP2, PGS1, UQCRC2, HBB, LBR, PRPF3, EPAS1, NSD3, TF, SCN3A, ACAD9, SCARF2, TRPC1, SCARB1, ADAMTS10, YARS2, PHACTR1, LIPA, ATXN2, EFTUD2, MYH3, DYNC2I1, GNA11, ADRA1A, NFU1, EDN1, ACVR1, TTC19, RTEL1, LMBR1, PKNOX1, SNRPB, FIGN, ATP6V0A2, HRAS, CYP4F2, SCN8A, ARHGEF10, INVS, SLC12A7, PAM16, TBC1D24, WDPCP, HTRA1, CYC1, CAPN5, COL1A1, APOB, PLA2G6, FMR1, ZMYND10, GGCX, PTCH1, TBXAS1, CD40LG, CSRP3, LEFTY2, PROZ, DLC1, SBDS, MRPL21, NDUFAF6, MAF, TNNT2, SGSH, GJB6, PTEN, WFS1, RAB3GAP2, OLR1, TCAP, CHGA, ENPEP, COL18A1, HAND1, PTGIS, VPS13A, ACADVL, ANO5, LAMA1, FCGR2A, SPINK1, SLC4A7, TNFSF4, SLC12A4, KCNA1, COL4A1, SMARCAL1, ANGPTL3, LAMA4, ARHGEF4, TRNT1, DOCK6, SKI, F12, CACNA1F, RNF207, C5AR2, CHRM3, VEGFB, TRPM8, PON1, ACADS, SOX10, TRPC6, PMM2, CACNA1E, KCNQ4, ROR2, DBH, PLEKHA7, FERMT1, PKHD1, DOCK8, CHRND, CACNG8, JMJD1C, KCNK5, FLNB, TPK1, TRPM1, BEST1, PGM1, SLC20A2, FHOD3, CREBBP, KCTD3, SIRT1, IFT172, KCNV2, JPH2, FSTL4, GRN, SUFU, CST3, SAA1, TRIM37, APLN, TCTN3, POMGNT1, CASZ1, PRKACG, DNAH11, COL11A1, KRT8, PQBP1, GJA1, SLC24A1, CLCA4, NFKB1, SLC4A5, ATXN1, DHCR7, KCNN2, PDE6A, RBM10, TAF2, RNF40, BLVRA, PLAT, RBP4, SDHAF1, PLG, KCNJ2, TRPM7, ASS1, HMBS, KCNK16, SETX, CD2AP, DNAI2, SLC39A8, SHOC2, ABCA1, MRPL3, ODAD1, TSHR, CACNA2D4, TRPV3, BRAT1, NMNAT1, KCND1, HSPA8, TSR3, CYP7A1, DGCR2, ACADL, TNFRSF4, MYLIP, KDM5C, GUCY1A1, RYR2, CRTAP, HADH, XYLT2, EFEMP2, COL6A3, COA5, EDNRA, SOX18, CMYA5, LILRA3, MYH9, ARL6, SLC6A4, MCPH1, ITGA8, ALPL, ELANE, RYR1, TTC7A, HECTD4, PIK3R2, TFB1M, KICS2, FSCN2, ADORA3, MATR3, HGSNAT, KCNS3, CRLF1, OTX2, BCCIP, ANK2, NR1H3, C1orf167, PDGFRA, FABP2, CYBA, ENPP1, GJC2, HAS2, TRPV1, MECOM, CCR5, IL1RN, THBS2, IL1B, FGF5, NFATC1, DIO2, CACNB1, ERCC4, SDHD, TPI1, EHMT1, GJA5, TH, PON2, CASP1, KCNK7, PTPN14, MIB1, MYO6, RAD21, FGFR3, RETN, KDM5B, TRPM5, EMD, AXIN1, EIF2AK4, TJP2, FOXC1, COMT, SERPINI1, PRKDC, TNF, RECQL4, RPL11, LRPPRC, GNB3, PLCD3, ALMS1, CAP1, CYFIP1, MYH6, SMAD6, PDE3A, TREX1, BAG3, ZC3HC1, ATP2A1, SMN1, KCNAB3, CDKN2A, ELN, CYP11B1, CALM3, F7, KCNT2, COX14, TGFBR2, VEGFC, PTPN11, LIAS, AKAP10, DCHS1, CETP, NAA10, FBLN2, ELOA, KCNK2, STIM1, NFATC4, NPHP3, CLNS1A, APOH, GATAD1, MUC1, CDH2, ETFA, MLYCD, AHCY, ZMPSTE24, NDUFS7, FLNA, CYP2C8, GPC3, TTC39B, ACP2, NPY, CUL3, B3GAT3, CUBN, DNM2, COL3A1, RBM8A, UVSSA, PIGL, HADHA, CTF1, SCN10A, MAP3K1, PTCH2, PSMB8, ADTRP, KCNJ5, PSEN2, POMT1, MYOT, SETD7, OR13G1, CACNA1G, SLC4A3, PNN, TMEM216, NIPBL, CEP290, CACNG6, ACP5, GJA4, PLTP, SHROOM3, GBE1, LPP, FCAR, KCNN3, DHCR24, FAT4, PHYH, GJB2, SCN11A, KCTD10, KCNH3, MECP2, RASA1, SLC25A35, HES7, NDUFAF3, PKP1, GMPPA, ECHS1, TRAF1, F2R, KLF10, MAPK1, TAX1BP3, KCTD6, DHX32, VDAC1, KCNK10, PRKG1, BLM, FGA, KCNE1, MYLK, TNFSF11, PPAN-P2RY11, GPX1, PRSS1, LPA, CXCL16, SEMA3E, ALB, AVPR2, ZFHX3, LAMP2, STK4, MYL2, GJC1, PDE6G, SPAG1, PPM1K, MYPN, GP1BA, KCTD9, ZNF658, CHD7, MFAP5, NEURL2, PITX2, MEIS1, GLRB, SCN5A, KCNQ2, NDRG4, GCLM, JAK2, HOXA1, C4A, ERCC1, USP44, SLC5A3, DST, TGFB1, KCNK17, TXNL4A, VEGFA, EPM2A, CPT1B, SFTPB, DTNA, HSD3B1, SLC37A4, CEP120, SMPD1, BCS1L, KCNA6, DLG4, LYZ, PRKAG1, CREB3L3, SP110, MYO7A, CNDP2, GATA1, SHH, NKX2-5, TFAM, GDF1, SMOC1, ISL1, UMPS, DCAF17, FAT1, GJA3, LTBP2, TFAP2B, WNT5A, CYP21A2, TIMD4, GYG1, MTAP, SETD1B, SLC29A3, LRP8, KCNK3, HYLS1, PIEZO2, KCNQ5, KCTD1, ILRUN, SALL1, ABCA4, NF1, TBX1, NPC1, ST3GAL4, SMAD4, ODAD3, CLCN4, DNAAF1, GJB7, SYNM, F2, PIK3CA, STK11, RMC1, KCNA2, ETFDH, PLXNA1, SERPINF2, COX10, GCLC, BRAP, CRELD1, NOTCH2, ABCG8, GRIP1, CREB1, DSE, THBD, DSP, KCNN1, SH3PXD2B, HDHD5, NTRK3, NBEAL2, CNGB1, COL6A2, STK39, TNXB, KCNJ12, ANKRD26, NPR3, SH2D2A, DNAL1, TRPC3, CLCN2, RNF125, P2RX1, PLXNA2, COL4A4, AGK, IL6R, SLC9A9, ASIC4, HAL, FANCE, ADRA2C, PNPLA2, ADIPOQ, CHST3, GNS, MYOC, CLCA1, TMEM121, FANCI, NUP155, ABCB4, SLC4A2, COL6A1, RPL36A-HNRNPH2, KCNK4, CCM2, DPP6, PAX6, ADRB1, SETD1A, CPT1A, HGD, TYMP, NSDHL, SLC26A1, FREM2, TRPM2, NDUFS4, PLA2G7, SLC12A5, KCNG1, TYW1B, NOP10, CLRN1, CCDC40, SARS2, KLHL3, MED20, PCDHB7, SNX17, ADCY5, KCTD7, PRKCSH, NT5E, ITGB3, GJB4, MYOM2, TOP1, FANCC, CCT2, CRKL, PDSS1, NRXN1, RYR3, CAV3, CEP57, WASHC5, NTRK1, BTN2A1, CDKN1C, DNAAF4, KCNA10, CACNA1D, MTRR, XPA, MYH7, TNN, CHD8, FAH, DGCR6, NOS3, SETBP1, ABCG1, HCN1, ACTA2, PEX7, TMCO1, CTBP2, CHST8, CITED2, ABCC8, DIS3L2, CNBP, ADRB2, KCNK13, SLC35B2, CFC1, KCTD2, APOA2, EVC2, TBX2, MYO1A, SLC9A6, TXNRD2, CYP17A1, KMT5B, SOX4, HSPB7, GNAS, PTDSS1, ASCL1, SMYD3, CACNA1I, PLOD1, ACVRL1, PKP4, CTLA4, KCNQ1, XPC, CLCNKA, ATRX, NPHP4, STARD3, CLCN7, NPPA, TOPBP1, BBS2, APP, SLC4A1, PRKACA, MYBPC1, MEF2A, MAT2A, COL5A2, HCN2, KCNJ10, PTF1A, MGP, MYH7B, MANBA, KDM5A, CBS, FOXP1, AAAS, GHR, IGHMBP2, FXN, ADA2, DRD1, RBM20, DOCK7, SCO1, SPEG, APLNR, CCDC148, PLCG2, HPS5, GPC6, HPS1, SELE, SFPQ, CAT, SELPLG, SPECC1L, HEXA, SERPINE1, KRAS, MCTP2, SMAD1, SNX8, CAVIN1, TRIM63, FTH1, KCNJ6, SCN7A, MEAK7, CLU, GATA4, PROC, NDUFA11, AGPAT2, CCDC12, UFD1, RET, CASP10, KCNIP1, PLAU, SMC1A, SLC12A6, LIMK1, CABCOCO1, HHIPL1, MMP2, PRKAG2, HUWE1, MASP1, OBSCN, LARGE1, ABCA3, CYP3A4, COL4A2, ZIC1, ZEB2, FOXRED1, KCNS2, ABCC6, REN, NEK8, SLC25A4, ESCO2, KCNH8, F8, CYGB, NYNRIN, RAB10, EGFR, ARL15, KMT2A, CACNA2D3, KCNG2, PAX9, TLL1, DES, GMPPB, DNMT1, ZNF469, STING1, PCSK9, ALOX15, PROS1, LRP5, IL36RN, NOTCH1, LIFR, ZNF276, CYP1B1, LIPI, PCCA, NEXN, BCOR, PKD1, CBL, DYNC2LI1, UBE2B, NDUFS2, RAF1, YWHAE, CYP4A11, CD96, SCO2, CTSA, ANKRD1, IL10RA, MRE11, EDN3, IVD, LACTB, MAPT, FRK, PLEC, MEGF8, LITAF, CTRC, POLR1G, DNAAF19, OAZ1, WNT10A, TRIM54, ASIC1, CPS1, CALM1, TERT, FBN2, EZH2, DYSF, KRT1, ADAMTS2, CRPPA, JAG1, CHRNA1, SGCD, KCNH6, RPL5, GNPTAB, IRF2BP2, SCN4B, KDR, KCNH5, ANGPT2, NBEA, NDUFV1, DRC9, SGO1, LDLRAP1, CASR, DDX11, DVL1, ATG9B, GNRHR, ATIC, RPS19, KCNJ9, IFT122, AXIN2, GPC5, SLC9A2, MRPL44, KCNJ16, MYOZ2, KCNMB1, ATP2B1, KL, NR3C1, SCNN1G, GTF2I, GDF3, FOXH1, RGS2, ADAM17, NODAL, TBX5, VIPAS39, NCOA6, RNASEH1, NAT2, THOC6, SOD3, MTHFR, JUP, NR3C2, SEC23A, PPP1R3B, AKT3, DISP1, PLPP3, DSC2, CACNB2, LEO1, IRX5, CDH19, FIG4, LIPC, AFF4, KCNMB4, RB1, TRPC7, FAS, G6PC3, ATP2C1, FGFR1, CLIC6, LRP4, KCNG3, IRF8, CCDC39, POLE, CLCNKB, CTNNB1, CPT2, GDF2, PIGO, PCDHB8, RIT1, ALDH2, FABP4, VNN1, PRKAR1A, FOXK1, GOSR2, SLC9A4, DMPK, TRPV4, CNGA3, TRPM4, GMDS, RPGRIP1L, TPO, RNLS, PLAGL1, SLC9A1, SLC4A4, MYH15, DDB2, TTR, PLIN1, ZNF627, CYP24A1, HIGD1B, KRIT1, MTO1, FRMD4B, FSHR, POPDC1, SLC5A5, RPE65, GYS1, SMARCA4, KIF7, ZHX3, SLC25A20, ABCD3, TBX3, SNTA1, CALM2, BANF1, CAVIN4, SMAD3, KCNE4, TIAM2, HPR, SHOX, PRCD, KCNC3, ATR, MYO5A, JCAD, DTNBP1, ERCC8, FASLG, ACE, PEPD, SCNN1A, SLMAP, CTSL, COL4A5, FLT4, DOLK, PEX5, ODAD2, FGF1, GLB1, SCN2A, ADGRG1, CLIC4, THPO, PTGS2, FERMT3, BTNL2, NLRP12, ST7L, AGTR1, RPSA, THBS1, KAT6A, PRDM16, PCCB, EDN2, SHANK3, CNGA2, WNK1, CTNND2, LMNB1, HEY2, CLIP2, NDE1, C2, WT1, ABCB1, SUGCT, ADAMTSL2, SLC22A5, MYOM1, NPHP1, EYS, TMEM67, NDUFAF2, MEF2C, PKD2, PLA2G4A, HCN3, NAGA, MYH11, TTN, GP9, HNRNPU, DAPK3, NUBPL, KCNA5, FKTN, SNX19, VHL, D2HGDH, CHRNG, CPOX, SNCA, NSD2, GDF6, LTBP4, LIPG, P2RX7, CCBE1, MSH3, CLCN1, CRP, SLC34A2, GPHN, AKT1, CAMTA2, PRKD1, ADAMTS7, EOGT, AP1S1, AGL, ASXL1, STRN4, MLXIPL, SLC12A1, NOS2, ALOX5AP, SCN3B, DSG2, CACNA1S, FBLN5, CACNG2, PDE11A, PIGA, SOX7, CERKL, PDHB, FTO, TEK, CFAP298, KCNJ8, P2RY11, COL2A1, RNF113A, TGFB2, LRRC2, KCNH2, SDHAF2, RBBP8, AGA, NNT, PRKCQ, PTGS1, FN1, ETS1, CDC73, NCF1, KMT2E, CACNB4, INS-IGF2, CDKN1B, WNT4, NUB1, GINS3, KCND3, AARS2, BMPR1A, ASH1L, PCARE, RUNX1, BUB1B, PALLD, SLC26A3, SLC26A2, SORT1, CACNA1B, BARD1, PDSS2, SLC12A2, SOS2, SYNE1, RP1, ACADM, HDAC8, PIGN, FGF23, SETD6, WNT7B, IDH3B, SLC9A7, DNAAF5, KCNAB1, TRIB1, FLNC, PRRX1, PIGF, FEV, ISCU, KCNK18, MOV10, TINF2, APOE, GLMN, LDLR, MCOLN1, RBFOX1, KCNE2, CHST14, ADRA2B, NDUFS1, DNMT3A, PIGM, COL4A3, ANTXR1, HMGCR, SEC63, NR2F2, PORCN, NEK1, CACNG7, KCNMA1, HSPB6, EBF1, FKRP, ATP7A, PEX16, POLR1A, CALR3, SUPT5H, TRPM6, ELOVL4, GUSB, RENBP, PNP, BMP10, CPB2, ENG, GRK5, SLC17A5, NRP1, NEDD4L, SDHA, GYS2, DCAF8, FADD, STRN, ETFB, NAGLU, TBX20, SLC12A3, ATPAF2, UQCRQ, EVC, NPR1, LONP1, SRCAP, LDB3, PCDH15, NPC1L1, PPOX, TMEM43, CFI, SEC23B, ROCK1, UBE2L3, ADD1, CYP27A1, XDH, WDR5, HTR4, PRDM9, KMT2C, ZNF25, ATF1, COQ2, ACTN2, RMND1, KCNJ15, CDSN, GTPBP4, BTK, ANKS6, CRB2, TMEM237, GALNT2, MBTPS2, ASAH1, ATM, HCCS, KCNAB2, FUCA1, PSEN1, ZNF347, MKKS, MSL2, CAV1, SLC9A8, RIGI, USH2A, DNAAF2, TSC1, RFFL, RPS6KA3, TNNI3, SLC7A1, MRAS, CACNG4, LMF1, FLVCR2, SELP, ITGA4, RAI1, GATA6, VCP, CYP2J2, IFIH1, ICAM1, KCNG4, DNAH5, FANCA, CCN1, SDHB, GLI1, MGME1, GCKR, SYNE2, RPS26, CACNB3, MED25, ATP2B4, TBX4, MIA3, PEX1, F13A1, PPP1R3A, MASTL, ADNP, ENO1, ZNF652, SPATA22, AIP, COA8, CDH18, TAS2R50, DNAJC19, SNRNP200, TGFBR1, TAB2, SERPINA6, UQCC2, VCAN, WDR73, CLCN6, PLOD3, MAP2K2, OCLN, KCNK1, KCNE5, KCNS1, MCOLN2, COL1A2, VWF, ALDOB, PRKCB, NDUFS6, ERCC6, SERPINA10, HIF1A, CMTM7, SLC39A13, CERS1, MMP9, NRG1, KRT10, RIN2, POLD1, DAAM1, CRB1, TSPYL1, SACS, PDCD1, RBPJ, BCL9, AMPD1, GRK4, ATP5F1A, GCK, ARHGAP31, HCN4, KCNE3, PEX6, CTC1, SGCG, TRPS1, SLC22A2, IDS, IDUA, KANSL1, CACNA1C, TCF19, SNIP1, DUOX2, MMUT, KCNK6, DEGS2, FZD4, WDR35, TRDN, HNF1B, RNF20, STRA6, SELL, ETV6, PEX2, SP7, DLD, F10, CC2D2A, ACSM3, BDKRB2, F13B, KIF6, CAPN3, KCNQ3, POMT2, UBR1, LBH, GNAI2, PET100, PPP3CA, PLD2, LCAT, CKAP2L, MYO15A, SRD5A3, TP63, ZNF423, ENTPD7, LRP6, GPAM, GPIHBP1, ACTA1, AMER1, DMD, BMPR1B, BCAP29, TG, CACNA1H, FBN1, KCND2, SMAD9, AP1S2, GLRA1, CRELD2, MED12L, EP300, FECH, GJB3, AMPD3, TRPV2, FLT1, THBS4, PAX8, WNT3, PSMB9, CLIC5, FURIN, KCNJ14, CX3CR1, ATOH7, HADHB, ABCG5, B4GALT1, FOXD4, GLI3, KLHL8, P2RY12, KLF14, SLC19A2, MCOLN3, DHFR, IRS1, FANCM, STRADA, F5, POLG, MID1, MTARC1, CFH, KCNF1, NRAS, COQ9, SLC26A4, GPD1L, PKP2, VPS33B, PUF60, TRIM55, CNGB3, CLCN3, XPNPEP3, USF1, CEP19, ZNF664, HOMEZ, SCNN1B, PTPRT, KYNU, UTS2, TRPM3, KCNH1, LZTR1, PPARD, SLC5A6, DNAAF3, ELAC2, CRIPTO, WNK3, TMPO, SUMO4, EPG5, KCNMB3, UFSP1, IDH2, ARSB
